Paper: PMC12748816
Gene lists read by software from the paper's tables and supplementary files (Rummagene). Names were converted to human gene symbols, whatever the organism studied; row order is not kept.

Column: 41598_2025_Article_31092.nxml-Table_4-Samples_1
Genes (6): HTR1E, RPS15, RPS18, RPS23, RPS24, RPS26
